Gene lists read by software from the paper's tables and supplementary files (Rummagene). Names were converted to human gene symbols, whatever the organism studied; row order is not kept.

Genes (24): ABCB10, CCDC69, CHPT1, CIB2, CRYGB, DAD1, FABP4, FIS1, ISCU, MAPRE2, MINDY3, MRGBP, NDC1, PAGE1, PRPF3, PRR13, RBM24, SERPINB6, SGIP1, SLC7A11, SNTB1, STX1B, TMTC2, USP28
Column: v1.xml-Table_2-GeneSymbol

Genes (30): ADIPOR1, AHSP, ALAS2, CA1, CCNDBP1, CDC34, CISD2, CLC, DPCD, GABARAPL2, GFUS, GUK1, GYPB, GYPC, GZMB, HAGH, HBD, HBM, HBQ1, PCTP, PI3, RBM38, RPA2, SIAH2, SLC25A37, SLC25A39, SLC4A1, SLPI, TLCD4, ZDHHC2
Column: v1.xml-Table_3-GeneSymbol

Paper: PMC3684247
